Gene lists read by software from the paper's tables and supplementary files (Rummagene). Names were converted to human gene symbols, whatever the organism studied; row order is not kept.

Genes (481): A1BG, A2M, ABCG2, ABI3BP, ACE, ACLY, ACO1, ACTA1, ACTB, ACTG1, ACTN2, ACTN4, ADAM10, ADGRG1, ADGRG6, AEBP1, AFM, AGA, AGRN, AGT, AHSG, AKR1A1, AKR7A2, ALB, ALDH1L1, ALDH9A1, ALDOA, ALPL, AMBP, AMY1A, ANGPTL4, ANPEP, APLP2, APOA1, APOA2, APOA4, APOB, APOD, APOE, APOH, APP, ARHGDIA, ARHGDIB, ARSA, ASAH1, ATP2A1, ATP2A3, ATP5F1A, ATP5F1B, ATP5MK, ATP6AP1, ATP6AP2, ATRN, AZGP1, AZU1, B2M, B4GALT1, BPIFB1, BTD, BTN1A1, C1QTNF1, C1R, C1RL, C1S, C3, C4A, C4B, C4BPA, C5, C7, C8A, C8B, C9, CA6, CALM2, CALML5, CALR, CAMP, CAP1, CAPG, CAPZB, CASQ1, CCN1, CCN2, CD109, CD14, CD36, CD46, CD59, CD74, CD81, CD82, CD9, CDH1, CEACAM1, CEL, CFB, CFD, CFH, CFHR1, CFI, CFL1, CHI3L1, CHI3L2, CHID1, CHRDL2, CIB1, CKM, CLEC11A, CLEC3B, CLIC1, CLSTN1, CLU, CMPK1, CNDP2, COL14A1, COL1A1, COL1A2, COL4A1, COL4A2, CORO1A, CP, CPQ, CRABP2, CREG1, CRP, CRYAB, CSN1S1, CSN2, CSN3, CST3, CST6, CSTB, CTBS, CTSA, CTSB, CTSC, CTSD, CTSH, CTSS, CUTA, CXCL2, CXCL5, DAG1, DBI, DCD, DDR1, DEFA3, DNAJC3, DPP7, DPYSL2, DPYSL3, DSC2, DSP, EEF1A1, EEF2, EFEMP1, EGF, ELANE, ENO1, EPHA7, ERAP1, EZR, F2, FABP3, FABP5, FAM20A, FAM3B, FAM3C, FASN, FBP1, FCGBP, FETUB, FGA, FGB, FGG, FHL1, FKBP1A, FN1, FOLR1, FOLR3, FSCN1, FSTL1, FTH1, FUCA1, FUT6, GAA, GALM, GANAB, GAPDH, GC, GDI2, GGH, GGT1, GLB1, GLIPR2, GM2A, GMDS, GNB1, GNG12, GNPTG, GNS, GOLM1, GP2, GPC4, GPI, GPRC5B, GPRC5C, GPX3, GRN, GSN, GSTP1, H4C1, H6PD, HAPLN3, HBA1, HBB, HEBP1, HEXB, HHIPL2, HIPK1, HLA-DPA1, HLA-DRA, HLA-DRB1, HP, HPX, HRNR, HSP90AA1, HSP90AB1, HSP90B1, HSPA13, HSPA5, HSPA6, HSPB1, HTRA1, ICAM1, IDH1, IGFBP2, IGFBP3, IGFBP7, IGLL5, ITIH1, ITIH2, ITIH3, ITIH4, JCHAIN, KLK6, KNG1, LALBA, LAMP2, LAP3, LBP, LCN2, LCP1, LDHB, LGALS3BP, LGMN, LOXL4, LPL, LPO, LRG1, LRP2, LSR, LSS, LTF, LY96, LYN, LYZ, MAN1A1, MAN2B1, MARCKS, MASP1, MASP2, MATN2, MATN3, MB, MDH2, MELTF, MFGE8, MGP, MLEC, MPO, MRC1, MSN, MSTN, MUC1, MUC15, MUC20, MUC4, MUC5B, MYH1, MYH13, MYH2, MYH3, MYH4, MYH7, MYL2, MYL3, MYOM1, MYOM2, MYOZ2, NAGA, NAGLU, NAMPT, NEB, NEU1, NHERF1, NPC2, NPNT, NRAP, NRP1, NUCB1, NUCB2, OLFM4, OLFML3, ORM1, ORM2, OS9, PARK7, PCOLCE, PCSK6, PDCD6IP, PDGFC, PDIA3, PDIA4, PDLIM7, PEBP1, PFN1, PGAM1, PGD, PGK2, PGLYRP1, PGM1, PIGR, PIK3IP1, PIP, PKM, PLG, PLIN2, PLIN3, PLOD1, PLOD2, PLOD3, PLTP, PNP, PODXL, PPIA, PPIB, PPT1, PRDX1, PRDX2, PRDX4, PRDX5, PRDX6, PRKCSH, PROM1, PRSS8, PRTN3, PSAP, PSMA7, PTGDS, PTHLH, PTPRF, QSOX1, RAB10, RAB11A, RAB18, RAB1A, RAB2A, RAB5B, RAB5C, RAB7A, RAB8A, RALA, RAP1B, RARRES1, RBP4, RHOA, RNASE4, RNASET2, RPL30, RPLP0, RPLP2, RPSA, S100A1, S100A11, S100A12, S100A16, S100A8, S100A9, SAA1, SCGB1D2, SCGB3A1, SCPEP1, SDC2, SDC4, SDCBP, SDF4, SELENBP1, SELENOF, SELENOP, SEMA7A, SERPINA1, SERPINA3, SERPINA5, SERPINA6, SERPINB1, SERPINC1, SERPINF1, SERPINF2, SERPING1, SERPINI1, SFRP1, SFTPD, SHMT1, SIAE, SIL1, SIRPA, SLC25A4, SLC34A2, SLC38A10, SLC7A4, SMPD1, SMPDL3B, SNAP23, SOD3, SOSTDC1, SPARCL1, SPINT1, SPP1, SRPRB, ST14, STC1, STOM, STX3, TARS2, TC2N, TCN1, TF, TGFBI, TGOLN2, THBS1, TIMP1, TINAGL1, TKT, TMSB4X, TMT1A, TNC, TNFRSF11B, TNFSF10, TNFSF13, TNNC1, TNNI1, TNNT1, TNNT3, TPI1, TPM1, TPM2, TPM3, TPP1, TSPAN6, TSPAN9, TSPOAP1, TTN, TTR, TUBB4B, UGP2, UXS1, VAT1, VCP, VIM, VTN, VWA1, WARS1, WDR35, WFIKKN2, XDH, XYLT1, YWHAB, YWHAZ, ZG16B
Column: mmc1.xlsx-sheet-Gene_ID; mmc2.xlsx-Sheet1-T_Gene_ID

Genes (383): A1BG, A2M, ABCG2, ABI3BP, ACE, ACLY, ACO1, ACTB, ACTG1, ACTN4, ADAM10, ADGRG1, ADGRG6, AEBP1, AFM, AGRN, AGT, AHSG, AKR1A1, AKR7A2, ALB, ALDH9A1, ALDOA, AMBP, AMY1A, ANGPTL4, ANPEP, APLP2, APOA1, APOA2, APOA4, APOE, APOH, APP, ARHGDIA, ARHGDIB, ATP5MK, ATP6AP1, ATP6AP2, AZGP1, AZU1, B2M, B4GALT1, BPIFB1, BTD, BTN1A1, C1R, C1RL, C1S, C3, C4A, C4B, C4BPA, C5, C7, C8A, C9, CA6, CALM2, CALML5, CALR, CAMP, CAP1, CAPG, CAPZB, CCN1, CCN2, CD109, CD14, CD36, CD59, CD74, CD81, CD9, CDH1, CEACAM1, CEL, CFD, CFHR1, CFI, CFL1, CHI3L1, CHI3L2, CHID1, CHRDL2, CKM, CLEC11A, CLEC3B, CLIC1, CLSTN1, CLU, CMPK1, CNDP2, COL14A1, COL1A1, COL1A2, COL4A1, COL4A2, CORO1A, CP, CPQ, CRABP2, CREG1, CRP, CSN1S1, CSN3, CST3, CST6, CSTB, CTBS, CTSB, CTSC, CTSD, CTSS, CUTA, CXCL2, CXCL5, DAG1, DBI, DCD, DDR1, DEFA3, DPP7, DPYSL3, DSC2, DSP, EEF1A1, EEF2, EFEMP1, EGF, ELANE, ENO1, EPHA7, ERAP1, F2, FABP3, FABP5, FAM20A, FAM3B, FAM3C, FASN, FBP1, FCGBP, FETUB, FGA, FGB, FGG, FHL1, FKBP1A, FN1, FOLR1, FOLR3, FSCN1, FSTL1, FTH1, FUCA1, FUT6, GAA, GALM, GANAB, GAPDH, GDI2, GGT1, GLB1, GLIPR2, GM2A, GNB1, GNG12, GNPTG, GOLM1, GP2, GPI, GPRC5C, GPX3, GSN, GSTP1, H4C1, H6PD, HAPLN3, HBB, HEBP1, HEXB, HHIPL2, HIPK1, HLA-DPA1, HLA-DRB1, HP, HPX, HRNR, HSP90AA1, HSP90AB1, HSPA13, HSPA5, HSPA6, HTRA1, ICAM1, IDH1, IGFBP2, IGFBP7, IGLL5, ITIH2, ITIH3, ITIH4, JCHAIN, KLK6, KNG1, LALBA, LAMP2, LAP3, LBP, LCN2, LCP1, LGALS3BP, LGMN, LOXL4, LPL, LPO, LRG1, LRP2, LSR, LTF, LY96, LYZ, MAN2B1, MASP1, MASP2, MATN3, MDH2, MELTF, MFGE8, MGP, MPO, MRC1, MSTN, MUC1, MUC15, MUC20, MUC4, MUC5B, MYH1, MYH2, MYH4, NAGA, NAGLU, NEU1, NHERF1, NPC2, NPNT, NRAP, NUCB2, OLFML3, ORM1, ORM2, OS9, PARK7, PCSK6, PDGFC, PDIA3, PDLIM7, PEBP1, PFN1, PGAM1, PGD, PGK2, PGLYRP1, PGM1, PIGR, PIK3IP1, PIP, PLG, PLIN2, PLIN3, PLOD2, PLTP, PODXL, PPIA, PPIB, PPT1, PRDX1, PRDX4, PRDX5, PRDX6, PRKCSH, PROM1, PRTN3, PSAP, PSMA7, PTGDS, PTHLH, PTPRF, RAB10, RAB11A, RAB18, RAB1A, RAB5C, RAB7A, RAB8A, RARRES1, RBP4, RNASE4, RNASET2, RPLP0, RPLP2, RPSA, S100A1, S100A11, S100A12, S100A8, S100A9, SAA1, SCGB1D2, SCGB3A1, SCPEP1, SDC2, SDC4, SDCBP, SDF4, SELENBP1, SELENOF, SELENOP, SEMA7A, SERPINA1, SERPINA3, SERPINA5, SERPINA6, SERPINB1, SERPINC1, SERPINF1, SERPINF2, SERPING1, SERPINI1, SFRP1, SFTPD, SHMT1, SIL1, SIRPA, SLC34A2, SLC38A10, SLC7A4, SMPDL3B, SOD3, SOSTDC1, SPINT1, SPP1, SRPRB, STC1, STOM, STX3, TARS2, TC2N, TCN1, TF, TGFBI, THBS1, TIMP1, TINAGL1, TKT, TMT1A, TNC, TNFRSF11B, TNFSF10, TNFSF13, TNNC1, TPI1, TPM1, TPP1, TSPAN9, TSPOAP1, TTN, TTR, UGP2, UXS1, VAT1, VCP, VIM, VWA1, WARS1, WDR35, WFIKKN2, XDH, YWHAB, YWHAZ, ZG16B
Column: mmc2.xlsx-sheet-Gene_ID

Paper: PMC11984600
